Paper: PMC9792959
Gene lists read by software from the paper's tables and supplementary files (Rummagene). Names were converted to human gene symbols, whatever the organism studied; row order is not kept.

Column: Table_2.xlsx-Sheet1-ID
Caption: between these groups. A total of 579 up-regulated genes and 252 downregulated genes ( **Supplementary Table 2**)  Click here for additional data file
Genes (822): NT5C2 ITGB3 SNRPA1 METTL21A RRAGD LRRK2 ANKRD22 PLOD1 PPP3CA CEACAM1 CTBS CD3D H2BC12 TMEM91 DEFA4 IFIH1 RIPOR2 IL32 KLHL2 ASPRV1 RNASEL ZNF30 GPAT3 LRRFIP1 ICAM2 CBS FCGR1A DNAJA3 TMEM88 CLEC4A SMAP2 ATOSB MAN2A2 H2AC8 CD81 LTB CHSY1 IRF2BPL ITM2C TLR8 RNASE3 TLR4 CXCL5 TMX4 BEST1 EIF3G DCTPP1 CHCHD10 KLHL3 CD58 CCR1 ZNF548 TSEN34 RNF13 PFDN1 ACTN1 NLRP3 PPP4R1 GYPC ACSL1 PELI2 MRPL46 PKN2 MGAM ARPC5 GADD45B PCED1B ALKBH2 C5AR1 PTGER4 TNS1 HELZ2 ITGAM FAR2 PACSIN2 AXIN2 HCST DNAJC9 NFIL3 KCNJ15 PTGS2 IGF2R F13A1 HIF1A SELL CDKN1A PURA PPP1R15A MOSPD2 ATF3 FFAR2 CACNA1E NCOA4 KRT10 PTEN SORT1 PTBP3 FNBP4 MICOS13 ELOVL5 PFKFB4 HSD17B11 DEXI IL13RA1 FGL2 ARAP3 SRPK1 POLR2A NFKBIZ RALBP1 LYST MTF1 ITGB7 TNFAIP3 NR4A2 KLHL8 KPNB1 HSDL2 RAB31 VNN1 TUBA4A MPO SLC11A1 SEMA3E MXD1 AQP9 PAQR8 LRRN3 MTX3 BNIP3L YPEL5 SLC25A37 NUMB ALOX12 CCBE1 PYGL RAB33B SLAMF6 BUD23 HMGB2 PDXP VIM CYB5R4 MAT2A PTGDR ORM2 TCL1A SPATA20 LRP10 RBP7 TLE4 H2AJ SNRNP25 DGAT2 ATP6V1A CORO1C USP8 ZNF514 TUBB RP9 TLE5 PLEK2 XK FCHO2 MRPL34 NKTR SLC38A2 PROS1 E2F3 PREX1 OLFM4 PTPN12 ANKRD33 OSM CD72 MBOAT7 CDC25B GPR65 DEGS1 GYG1 IL2RB EVL PSG9 NDUFB11 HMGCR MCOLN2 SH3GLB1 ID3 EGR1 DENND5A TNFSF10 RIOK3 H2BC21 SGK1 MANSC1 DOCK8 BANF1 C12orf57 STAT3 HYKK TAOK1 LIN7A USP10 PAXX ALPL FOSB TLN1 TENT5C PGLYRP1 ULK1 PLEKHF1 CTNNA1 NUP214 CD79B ETS2 BASP1 CPQ SSTR2 PLXNC1 LGALSL CPPED1 TM9SF2 ZNF83 LCN2 THBS1 TSEN15 TFDP1 MIMS2 HDAC4 EIF3F CD52 SKAP1 NCOA1 ITGB5 PLXDC2 TNFRSF17 ENTR1 PIK3IP1 PCMTD1 RNF24 WDR54 DENND11 PICALM HK3 OSBPL8 LAMP2 TSPAN5 TMEM71 PRMT6 VCAN MCEMP1 GCA BCL7C IFIT3 FLT3LG ECHDC3 SELENOM NDUFA12 B3GNT5 ROPN1L CD96 CXCL2 HLA-DOB SHISAL2A NSG1 PLSCR1 S100A12 PPP3R1 MAL HECW2 FPR2 YY1 TMEM107 LAX1 ABHD5 COPS7B SLC22A15 DPYD IL17RA LSM7 F2RL1 KLF4 GPR18 ADGRE3 SAMSN1 LEF1 SORL1 MEGF9 IGF2BP2 FOLR3 PIK3AP1 CREBBP BEX1 RNF10 DENND2D BIRC2 ARHGAP9 CCND2 ADCK2 SPICE1 TRMT13 LIME1 KIAA0319L B4GALT5 TLR2 FCRLA PELI1 STX3 IL10RA MAFB ARID3A FCGR3B MBNL1 NCF2 CTTN TRIM58 LMNB1 AQP10 MNDA LONRF1 CPD PDZD8 TNFAIP2 SIAH2 SH2D1B ALPK1 MBNL3 IFIT2 DCAF12 ITGA2B ZMIZ1 CD27 CD8A ALOX5AP CTNNAL1 CREG1 CA4 NKG7 TUT7 EIF2AK2 MIF BEND2 OLR1 VCF1 MARCKS FAM174A MIS18BP1 ARHGEF40 FECH MKRN1 SSH2 ZFP82 SLAMF1 NIFK TMEM158 ATP6V0E2 BCDIN3D SPAG9 NIBAN1 PRAM1 NCR3 FBL ADGRG3 PADI4 HLX PVRIG AHSP KDM6B CCR7 GRAP SDF2L1 BRSK1 ADM CYSTM1 SNRNP40 CYB561A3 MPP1 MTPN RNF220 OGT DMTN CAMP H1-2 H3C4 EXOSC7 YBX3 PCNX1 SHOC2 CSTA WAS GNAI3 ANKRD13A ZFP36L1 CXCL8 ABLIM3 TRIB2 DDX56 ITPK1 LRIG1 S100P RAP1GAP BCL2A1 ADIPOR1 TGDS XRCC2 DUSP2 CYBRD1 LHFPL2 AKAP19 SNN GABARAPL1 TMEM140 IRS2 FN3KRP PTAFR PARP9 SHMT2 C19orf33 GPR160 PAPSS1 OSR2 APMAP GZMM CNTNAP2 ALDH1A1 FKBP5 NIBAN3 CXCL1 DDIT4 EHD1 ARL14EP SAP30 TNFSF13B GNLY DYSF LRG1 ARHGAP21 ZFP36 KATNBL1 DNAJC30 CHP1 PEX11B RPS3 PPT1 TBXAS1 MYBPC3 HK2 PAK2 CREBRF MAP3K8 AZU1 TMEM204 SRPRB ZFP3 GZMA SLC25A42 GDE1 HBQ1 TSPAN9 SOCS2 HEMGN ZNF439 S100A11 PRCP PJA2 WLS MMP9 CD19 REPS2 HACD3 KBTBD7 CMTM2 F5 TIPARP JAZF1 AKR1C3 CTDSPL SEL1L3 ITK CTSZ GADD45A DSC2 SIRPB1 UBR4 IMPDH2 FBN2 PHF21A ARG1 MFSD1 CYP1B1 CD79A SLFN13 MPV17 ATP5F1D TNF LBH HSD17B12 RGS18 ELANE PCID2 PAFAH1B3 PLAUR PLIN3 SIGLEC5 NOP53 IL7R CD163 MMD SLK CAMK1G CAVIN2 EIF1B FBLN5 CMSS1 SLC2A3 LPAR2 SNU13 LAIR2 FPR1 PTPRCAP NIPAL3 OASL HAL CUTA BAZ2B SPOPL ANXA2R RBM47 SULF2 ARIH2 TMEM42 PFDN5 ADAM8 TSHZ3 SRM TMEM121B CKAP4 SIPA1L2 HBE1 SHROOM4 PCSK7 RXRA ADA CLIC3 TMX2 BAZ1A PASK KRT23 VCL MSN BACH2 IL18R1 MLLT6 HEBP2 HBD ITPRIP TXN HP BCL10 NPL GNS CA1 CAPZA2 PNOC RGS2 CA2 SH2D1A CTSS SNRPF CD6 MS4A6A HIGD2A RNF149 FHIP2A AIP ANXA3 VNN2 BLVRB LGALS2 VPS51 LIPT1 G0S2 GSDMB OGFRL1 ABTB1 EIF3A STK3 CD7 CD3E ACTR3 ZSCAN18 SLC40A1 EOMES ERGIC1 PMAIP1 HERC5 TREM1 SLC2A14 FCMR ITPR3 TAGLN2 TP53INP1 CEBPB HPSE RAB32 D2HGDH AGO2 IMP3 TMEM154 FCGR2A BPGM NOSIP TPST1 PRPS1 PF4V1 IRAK3 DCP2 TECR SPARC MFGE8 LSM2 POLB FKBP14 SERPINA1 CRIP2 RAD21 ROCK1 SLC6A8 MYL9 AGTPBP1 LSM4 SNX10 KRTCAP2 PLEKHA1 PAK1 BCAS4 CEACAM6 ORM1 TGM3 IL18RAP DUSP1 GNA13 DAAM2 TCEA3 APEX1 APBB1IP EIF2AK1 CD247 EMILIN2 CD1D GPR84 HOXB2 R3HDM4 MINDY1 ATP11B CSRNP1 GLRX5 MEFV PLBD1 SOD2 DOCK10 PANX2 RPUSD2 NDEL1 ZNF689 ANPEP IQGAP1 PGD PIN1 IFRD1 GZMK KLRB1 ZNF671 LY96 VWF NFIX SKAP2 C3AR1 EXOSC2 AHCTF1 RPS4X LILRA3 CCL3L3 SOX8 TNFRSF4 GPX7 MYH9 CEACAM8 VPREB3 KAT6A ANTXR2 KCTD12 MT1X CHST15 RFX2 PROK2 BNIP2 TNFRSF1B PRKAR2B SRP14 MZB1 CXCL16 SH3BGRL2 TMOD1 ABCA1 ID1 GNG11 PFKFB3 GIMAP5 TIMM22 MAP3K2 CLIC4 BLK BCL6 RNF144B NT5C3A SLC22A4 GBP2 CRACDL ST6GALNAC6 NRGN H4C8 PIP4P2 LILRB2 DNMT1 SLC31A2 EMG1 BTLA CREB1 ECHDC2 MYADM KLF12 RYBP TSPAN2 NDUFB2 JUN TOMM22 GPCPD1 ALDH2 CLEC4E P2RX1 SUSD3 PPP3CC DIP2B MICAL2 IER2 MAP3K7CL ASAP1 STXBP5 MTURN SAT1 CLEC4D SQOR MYO5A JUNB EIF4G3 ADGRE5 LDHB SERPINB1 AKR1B1 RB1CC1 CRISPLD2 NDUFB8 CTSG NELL2 IL1R2 TRAF3IP3 PPBP CDA RESF1 BIN1 IL1B EXOSC5 HBM TMEM160 MCL1 CD2 SESN3 SLC49A4 HLA-DQB1 NAXE CD14 TNIP1 REM2 TLR5 ZNF337 TBC1D4 TRIB1 APRT H2AC6 GLRX CLC FOS LEPROT LPAR5 CEBPD SLPI ZDHHC8 TCN1 STX11 LAGE3 SDCBP PDK4 CCPG1 NDST1 PLAAT4 E2F5 SPOCK2 CD55 CDK4 MRPS17 TXK HIBADH TSC22D3 ARL4A NAMPT LTA SERINC1 ZNF621 CHST13 SMDT1 MTMR6

Column: Table_4.xlsx-Sheet1-Gene
Caption: . In these two parts, the 49 genes overlapped, and these 49 genes ( **Supplementary Table 4**)  Click here for additional data file
Genes (49): PEX3 DNAJB9 LIG4 CETN3 TRMT1L MMUT TFEC MINPP1 C14orf119 MAP3K8 ZNF302 CRNKL1 NLRC4 CCDC59 PPP4R2 FBXO33 BHLHE40 PLA2G4A CCR2 SDE2 DHFR2 GPR34 PABIR1 ZNF322 ZFAND2A CDC37L1 NECAP1 MOAP1 STK38L NXT1 MYLIP LPAR1 COQ10B MED30 PPP2CA GCNT1 PTS CCR5 CD69 MGAT4A ATG4C GPR183 ZC2HC1A YRDC HSPA14 ARFIP1 TMEM184C ST8SIA4 MAPK6

Column: Table_3.xlsx-Sheet1-Gene
Caption: these two parts, all of the 262 genes overlapped, and these 262 genes ( **Supplementary Table 3**)  Click here for additional data file
Genes (262): GJB2 SLC30A7 THAP2 MTFP1 NAP1L5 B3GNT7 ICOS ENC1 PDK4 VPS8 NR4A1 DNAAF1 TSPOAP1 PHF23 LAMB3 ZNF571 DBT RTP4 NUDT15 BET1 HCAR3 LATS1 SLC7A5 PIGA PPARD IL1RN EREG CCL20 TSPYL2 DCLRE1C SELENOI NOCT IL12A ASTE1 STARD4 IL12B ID1 MFSD2A ICAM1 TNFAIP6 TNF TNFSF9 CLK1 UPB1 SIK1 G0S2 CISH PHACTR1 CCL2 CSRNP1 ARL4C ZFP3 HSPD1 PRC1 ZNF628 PMAIP1 POLB NFIL3 KCTD6 UBE2S PLK3 IL16 MN1 SACK1D SDC4 LYPD3 NFKBIE NFKBIZ TRAF4 CFL2 EGR3 ZNF507 CCL3L3 SH2D2A XPO1 KCNA3 GTF3C1 PDCD4 KLF5 HHEX HAUS3 PLK2 RAB11FIP1 TNFRSF1A KLHL15 KBTBD2 FNIP1 RNF146 FADD JMJD6 ZNF639 FOSL1 RNF19B CDKN1A AKT2 RORA IGIP TNFSF10 TUBB2A EHD1 DUSP4 NAMPT HSD11B1 PDE4D CXCL8 UBR4 CXCL3 NFKBID CREM SLC25A33 RASGEF1B RASD1 GPR84 ZNF260 COX4I1 SRP54 PTGS2 ARHGAP24 P2RY13 CASS4 ETV3 FOSB KDM6B DCAF7 TP53INP2 PEX11B RBM6 GADD45A C2CD5 PAQR8 LRRC32 KBTBD8 TNFAIP3 CDADC1 CH25H PRDM1 IDH1 IL1A NUDT11 SLC5A6 SLC46A2 CXCL1 THBD DNAJB4 ITPRIP SGK1 ARRDC4 HEY1 GEM INHBA TOE1 SP1 DDIT3 IFNG GAPT DUSP5 SPRY1 RBM4B SERPINB9 NRARP CXCL2 ARAF UBALD2 IL1B ZBTB10 TMEM88 ZNF14 FFAR2 CD83 GJB6 ARL4A MAFK PPP1R15A DNAJB1 IER5 BRAF DUSP10 MXD1 NR1D1 EPC1 RMI1 NBN SERTAD1 PLAU NINJ1 TPM3 GADD45G ARL5B SPHK1 PLPP6 PLA1A MGME1 FAM217B DBF4 PLEKHG2 AVPI1 SLC2A3 THBS1 PHLDA1 GADD45B PFKFB3 MSC CCRL2 NAGK IFNB1 HOXA5 RIPK2 TMEM60 BTG3 MEF2C BROX EIF1 RGS1 NR4A3 F3 ZNF267 PTX3 GIMAP8 ETS2 NR1D2 DUSP2 COXFA4L3 DYNLL2 TAMALIN EGR2 DDIT4 EDN1 SELENOK SERPINB2 NRIP3 METRNL PPIF GABARAPL1 SNAI1 AREG NLRP3 JMY TIPARP TNIP1 OSR2 LONRF1 EIF4G3 SOCS3 GZF1 CXCR4 NUAK1 PLAUR FCAR ATF3 CMTR2 NR4A2 GIMAP4 PIM3 AGGF1 JUN DYNLL1 ERRFI1 IL6 RNF139 PDE4B ZBTB43 ARID5A
